Paper: PMC5542623
Source: Rummagene, which extracts columns of genes from supplementary tables. Genes are given as human symbols even where the study used another organism, and not in the table's order.

Column: pone.0181465.s002.xlsx-Supplementary_Table_2-Unnamed_4
Caption: sarcomere genes (MYBPC3, MYH7, TNNI3, TNNT2 and TPM1) in 269 patients (69.5%) (S1 and **S2**)  Genetic variants with ExAC MAF <0.002 identifed in 387 consecutive unrelated Spanish patients with hypertrophic cardiomyopathy.(XLSX)  Click here for additional data file
Genes (21): ACTC1, ACTN2, CAV3, GLA, JPH2, LAMP2, MYBPC3, MYH6, MYH7, MYL2, MYL3, PDLIM3, PRKAG2, RYR2, TCAP, TNNC1, TNNI3, TNNT2, TPM1, TTN, VCL

Column: pone.0181465.s001.xlsx-Supplementary_Table_1-S1_Table_Isoforms_analysed_of_the_25_known_or_candidate_HCM_genes_included_in_the_custom_NGS_panels
Caption: frequent sarcomere genes (MYBPC3, MYH7, TNNI3, TNNT2 and TPM1) (isoforms analyzed are listed in **S1 Table**)  Isoforms analysed of the 25 known or candidate HCM genes included in the custom NGS panels.(XLSX)  Click here for additional data file
Genes (25): ACTC1, ACTN2, CAV3, CSRP3, GLA, JPH2, LAMP2, LDB3, MYBPC3, MYH6, MYH7, MYL2, MYL3, MYOZ2, PDLIM3, PLN, PRKAG2, RYR2, TCAP, TNNC1, TNNI3, TNNT2, TPM1, TTN, VCL
